Paper: PMC2997069
Gene lists read by software from the paper's tables and supplementary files (Rummagene). Names were converted to human gene symbols, whatever the organism studied; row order is not kept.

Column: pone.0014219.s001.txt--annotation
Caption: server [37]. At last count, a data profile of 31,237 CpG loci was available (**Table S1**)  Summary of CpG loci used in this paper and the full profile data. This file contains genomic coordinates (hg18), methylation status, module association, and other genomic annotation in the CM profile data.(3.74 MB TXT)  Click here for additional data file
Genes (793): A4GALT, AAR2, ABHD16A, ABHD16B, ABT1, ACO2, ACR, ADA2, ADGRF1, ADGRF4, ADGRF5, ADGRG6, ADM2, ADSL, AFG1L, AGPAT1, AGPAT4, AIFM3, AIG1, AK9, AKAP12, ALDH5A1, ALDH8A1, AMD1, ANKRD54, AP1B1, APOBEC3F, APOBEC3G, APOBEC3H, APOL1, APOL2, APOL3, APOL4, APOL6, ARHGAP8, ARMC2, ARSA, ASCC2, ASCC3, ASPHD2, ATF4, ATF6B, ATG5, ATP6V1E1, ATP9A, ATXN10, B3GAT2, BACH2, BAIAP2L2, BAK1, BANF2, BCAS4, BCKDHB, BCL2L1, BCR, BIK, BLCAP, BMP7, BPI, BPIFC, BRD1, BRD2, BTN2A1, BTN2A2, BTN3A1, BTN3A3, BTNL2, BYSL, C1QTNF6, C22orf15, C22orf23, C22orf31, C4B, C6orf118, C6orf120, C6orf141, CABIN1, CABP7, CACNA1I, CACNG2, CALHM5, CAP2, CARD10, CARMIL1, CASP8AP2, CBX6, CBX7, CBY1, CCDC116, CCDC134, CCDC167, CCDC170, CCDC28A, CCHCR1, CCN6, CCNC, CCT8L2, CD2AP, CDC42EP1, CDC45, CDC50A, CDC5L, CDH22, CDH4, CDK19, CELSR1, CENPM, CENPQ, CERK, CFAP61, CHCHD10, CHD6, CHKB, CILK1, CIMIP4, CLDN5, CLTCL1, CLVS2, CNKSR3, CNPY3, COL11A2, COMT, COQ3, CRIP3, CRISP1, CRISP2, CRKL, CRYBA4, CRYBB1, CRYBB2, CRYBB3, CSDC2, CSF2RB, CSNK1E, CSNK2A1, CTNNBL1, CUL7, CYB5R3, CYTH4, DAAM2, DDRGK1, DDX43, DEPDC5, DERL3, DESI1, DGCR2, DGCR6, DGCR6L, DGCR8, DHX16, DLGAP4, DLK2, DLL1, DMC1, DNAH8, DNAL4, DPPA5, DRG1, DSP, DST, DTNBP1, DUSP18, ECHDC1, ECI2, EEF1E1, EFHC1, EHMT2, EIF3D, EIF3L, EIF4ENIF1, ELFN2, ELMO2, ELOVL5, EMID1, EMILIN3, ENTHD1, EP300, EPB41L1, ESR1, ESS2, EWSR1, EYA2, EYA4, EYS, FAM120B, FAM8A1, FARS2, FASTKD5, FBLN1, FBXO5, FBXO9, FIG4, FILIP1, FKBP1A, FNDC1, FOXO3, FOXRED2, FUCA2, FUT9, GAB4, GABBR1, GABRR1, GAL3ST1, GALR3, GAS2L1, GCAT, GCLC, GCNT2, GGA1, GGT1, GGT5, GGT7, GINM1, GJB7, GMNN, GMPR, GNAZ, GNB1L, GP1BB, GPR63, GPX5, GRAP2, GRIK2, GRK3, GRM4, GSTA4, GSTT1, GSTT2, GTF3C6, GTPBP1, GTSE1, GUCA1A, GUCA1B, GUCD1, H1-0, H1-3, H1-4, H1-5, H2AC1, H2AC16, H2AC17, H2AC6, H2AC7, H2AC8, H2BC11, H2BC12, H2BC13, H2BC14, H2BC15, H2BC9, H3C10, H3C11, H3C6, H4C1, H4C12, H4C6, H4C7, H4C8, H4C9, HARS2, HCRTR2, HDAC10, HDGFL1, HDHD5, HEY2, HFE, HIC2, HINT3, HIRA, HIVEP2, HLA-A, HLA-B, HLA-C, HLA-DMA, HLA-DMB, HLA-DOA, HLA-DOB, HLA-DPB1, HLA-DRA, HLA-E, HLA-F, HLA-G, HM13, HMGA1, HMGCLL1, HMGN4, HMGXB4, HMOX1, HNF4A, HORMAD2, HPS4, HSCB, HSF2, HSP90AB1, HTR1E, HUS1B, IBTK, IFT27, IGLL1, IL17A, IL20RA, IL2RB, INPP5J, IP6K3, IRF4, ISX, ITCH, ITPR3, JAG1, JOSD1, JPH2, KATNA1, KCNB1, KCNG1, KCNJ4, KCNK17, KCNQ5, KCTD17, KDELR3, KDM1B, KHDC1, KHDC3L, KIAA0319, KIAA0930, KIAA1755, KIF16B, KIF6, KIFC1, KLHDC7B, KLHL31, KLHL32, KPNA5, KREMEN1, L3MBTL1, L3MBTL2, LAMA4, LARGE1, LATS1, LEMD2, LGALS1, LGALS2, LIF, LIMK2, LMF2, LOC102724197, LRFN2, LRP11, LRRC1, LRRC73, LRRC75B, LTA, LTV1, LY86, LYRM4, LZTR1, MACROD2, MAD2L1BP, MAFF, MANEA, MAP3K4, MAP3K5, MAP7, MAPK12, MAPK8IP2, MAS1, MB, MCAT, MCHR1, MCM5, MDC1, MDGA1, MDN1, ME1, MEA1, MED15, MEI1, MFNG, MGAT3, MICAL1, MICALL1, MICB, MIEF1, MIF, MIOX, MLC1, MLIP, MLN, MMP11, MMP24, MMS22L, MMUT, MN1, MOCS1, MORC2, MOV10L1, MPPED1, MPST, MRPL14, MRPL2, MRPL40, MRPS18A, MRPS18B, MRS2, MRTFA, MSH5, MTCH1, MTFP1, MTFR2, MTHFD1L, MTMR3, MTRF1L, MYB, MYH7B, MYH9, MYLIP, MYLK2, MYO18B, NAGA, NCAPH2, NCF4, NCOA5, NCOA7, NCR2, NELFCD, NELFE, NEU1, NF2, NFAM1, NFATC2, NFKBIE, NFKBIL1, NHLRC1, NIPSNAP1, NKX2-2, NMBR, NNAT, NOL12, NOL4L, NOTCH4, NPTXR, NSFL1C, NT5E, NUP50, OPN5, OPRM1, OR10C1, OR12D3, OR2B2, OR2B6, OR2H1, OR2W1, OSBP2, OSM, OVOL2, OXT, PACRG, PACSIN1, PACSIN2, PANX2, PARVB, PARVG, PATZ1, PBX2, PCMT1, PCSK2, PDCD2, PDE7B, PDGFB, PDSS2, PDXP, PES1, PEX26, PEX3, PEX6, PFDN6, PGBD1, PGM3, PHETA2, PHF21B, PHF5A, PI16, PI4KA, PICK1, PISD, PITPNB, PIWIL3, PKDREJ, PKHD1, PKIB, PLA2G3, PLA2G6, PLA2G7, PLAGL2, PLCB1, PLEKHG1, PMEPA1, PMM1, PNLDC1, PNPLA3, PNPLA5, PNRC1, POLDIP3, POLH, POLR1C, POLR2F, POLR3H, POPDC1, POPDC3, POU5F1, PPARA, PPIL1, PPIL2, PPM1F, PPP1R10, PPP1R11, PPP1R16B, PPP6R2, PPT2, PRAME, PRDM1, PRDM13, PREP, PREX1, PRIM2, PRL, PRND, PRP4K, PRR14L, PRR5, PRSS16, PSMB8, PSMB9, PSORS1C1, PTCRA, PTK7, PTPRA, PTPRK, PTPRT, PVALB, PXDC1, QRSL1, RAB36, RABL2B, RAC2, RAET1E, RALGAPA2, RALY, RANBP1, RANGAP1, RASD2, RASL10A, RASSF2, RBFOX2, RBM24, RBPJL, RBX1, RFPL2, RFPL3, RFX6, RGL2, RGL4, RIBC2, RIMS1, RIMS4, RIN2, RIOK1, RIPPLY2, RNF144B, RNF185, RNF5, RNF8, RPF2, RPL3, RPL7L1, RPP40, RPS18, RREB1, RRP36, RRP7A, RSPH14, RSPH9, RSPO3, RSPO4, RTCB, RTL6, RTN4R, RUNX2, RWDD2A, SACK1F, SALL4, SAMD3, SAMM50, SCAND3, SCGN, SCO2, SCUBE1, SDC4, SDF2L1, SEC14L2, SEC14L3, SEC14L4, SEC63, SELENOM, SELENOO, SENP6, SERHL2, SEZ6L, SF3A1, SF3B5, SFI1, SFT2D1, SGSM3, SHLD1, SHPRH, SIM1, SIRAL2, SIRPA, SKIC2, SLC12A5, SLC16A8, SLC17A5, SLC18B1, SLC22A1, SLC23A2, SLC24A3, SLC25A1, SLC25A17, SLC25A18, SLC2A11, SLC35B2, SLC35E4, SLC44A4, SLC5A1, SLC5A4, SLC7A4, SLX4IP, SMAP1, SMARCB1, SMC1B, SMDT1, SMPD2, SMPDL3A, SMTN, SNAI1, SNAP29, SNRNP48, SNRPC, SNU13, SNX3, SNX5, SOD2, SOX10, SOX4, SPATA2, SPDEF, SPECC1L, SREBF2, SRSF12, SSTR3, ST13, STAU1, STK35, STX11, STX16, STX7, STXBP5, SULF2, SULT4A1, SUMO4, SUN2, SUPT3H, SUSD2, SYN3, SYNCRIP, SYNE1, SYNGAP1, SYNGR1, TAB1, TAB2, TAF8, TAFA5, TANGO2, TAP1, TAPBP, TBC1D10A, TBC1D22A, TBC1D22B, TBC1D7, TBP, TBX1, TCF19, TCF21, TCN2, TEF, TFAP2A, TFAP2D, TFB1M, TFIP11, TGM3, THAP7, THEMIS, THOC5, TIAM2, TIMP3, TINAG, TJAP1, TMEM121B, TMEM14A, TMEM14B, TMEM14C, TMEM184B, TMEM217, TMEM244, TMPRSS6, TNF, TNFRSF21, TNRC6B, TOB2, TOM1, TOMM22, TOP3B, TOX2, TPST2, TRABD, TRAM2, TREML1, TREML2, TRIM15, TRIM26, TRIM27, TRIOBP, TRMT11, TRMT2A, TRMU, TRPC4AP, TSPO, TSPO2, TSSK2, TST, TTI1, TTLL1, TTLL12, TUBA8, TUBB, TUBE1, TXN2, TXNDC5, TXNRD2, UBE2L3, UBOX5, UFD1, UFL1, UPK3A, UQCC1, UQCC2, USP49, UST, VNN1, VNN2, VPREB1, VPREB3, VPS52, VSTM2L, VTA1, WASF1, WBP2NL, WDR46, WHR1, XBP1, XKR3, XKR7, XPNPEP3, XRCC6, YPEL1, YWHAH, ZBED4, ZBTB22, ZC3H7B, ZDHHC8, ZKSCAN3, ZMAT5, ZNF165, ZNF184, ZNF280A, ZNF280B, ZNF318, ZNF322, ZNF70, ZNF74, ZSCAN12, ZSCAN31, ZSCAN9, ZUP1
